Source: Rummagene, which extracts columns of genes from supplementary tables. Genes are given as human symbols even where the study used another organism, and not in the table's order.

Genes (18): APOC1, CEACAM19, EXOC3L2, HLA-DQA1, HLA-DQB1, HLA-DRB1, HLA-DRB5, KAT8, MINDY2, MTCH2, PILRA, PILRB, POLR2E, PVR, TOMM40, ZNF232, ZNF296, ZSCAN21
Column: fgene-10-01021.nxml--Unnamed_0
Caption: As we can see in **Table 3**  The candidate genes selected by summary data-based Mendelian randomization (SMR)eQTLHLA-DRB1HLA-DQA1HLA-DRB5HLA-DQB1HLA-DQB1-AS1RP11-385F7.1ZSCAN21PILRBPILRAMTCH2KAT8AC012146.7ZNF232POLR2EPVRCTB-171A8.1CEACAM19TOMM40ZNF296mQTLEPHA1-AS1FAM63BAPOC1EXOC3L2

Paper: PMC6824203
